Paper: PMC7489022 (part 1 of 2)
Source: Rummagene, which extracts columns of genes from supplementary tables. Genes are given as human symbols even where the study used another organism, and not in the table's order.

Column: 12864_2020_6968_MOESM4_ESM.xlsx-suppl_table_4-Unnamed_1
Caption: Of the 2**4**  Additional file 4. List of differentially expressed genes between Palmera Control vs. Palmera Restricted. The Log2 Fold Change (Log2FC), Log2 of counts per million (Log2Counts), calculated P-value and FDR is shown. Raw reads for each gene in each sample are described: Palmera Control (PC1, PC2 and PC3) and Palmera Restricted (PE1, PE2 and PE3)
Genes (79): ADAMTS5 ADGRF1 ADIPOQ ALPL ANPEP APOD ASB11 ASPN ATF3 BCAS1 C5 CCDC80 CCL23 CEMIP2 CIT COBLL1 CSF3R CSRNP1 CTPS1 CXCR2 DPP4 DUSP1 DUSP6 ERO1A F3 FAM135B FAP FOS GABRB1 GPR160 GSS HEPACAM2 HHIPL2 HSPA6 HSPB6 INPP4B LALBA LIPG LRRC8C LST1 MMP2 MMP7 MSTN MUCL1 MXRA8 MYCL NGEF NR4A1 PEBP4 PI16 PTPRU RAPGEF5 RARRES1 REEP6 RELT RGS1 S100A12 S100A13 SDS SESN1 SIK1 SLC31A2 SLITRK6 SNED1 SPTLC3 STC1 SUSD1 TBX3 TCP11L2 TENT5A TMEM53 TMOD4 TONSL TRPM2 UBALD2 VNN2 WNT5A XYLT1 ZFP36

Column: 12864_2020_6968_MOESM10_ESM.xls-PControl_vs_PExperimental-Unnamed_1
Caption: available in Supplementary Material 6, edgeR analysis outputs are available in supplementary material 9, **10**  Additional file 10. – Output of the edgeR analysis for the Palmera Control and Palmera Restricted comparison. The Log2 Fold Change (Log2FC), Log2 of counts per million (Log2Counts), calculated P-value and FDR is shown. Raw reads for each gene in each sample are described: Palmera Control (PC1, PC2 and PC3) and Palmera Restricted (PE1, PE2 and PE3). NCBI gene and transcripts IDs are provided. Only genes with Log2FC > 0.5 or Log2FC < 0.5 are provided
Genes (1837): A2M A4GALT AAK1 AASS ABCA10 ABCA3 ABCA5 ABCB6 ABCC8 ABCD3 ABCG8 ABHD16A ABHD3 ACCS ACE2 ACO1 ACOD1 ACOT4 ACOX2 ACP3 ACP5 ACRBP ACSL3 ACSS1 ACTA2 ACTG2 ACTR6 ACYP1 ADAMTS12 ADAMTS2 ADAMTS5 ADAMTS7 ADAMTS9 ADAMTSL1 ADGRF1 ADGRG6 ADIPOQ ADORA1 ADRB2 AEN AFAP1L1 AFMID AGAP1 AGO1 AGO2 AGO4 AGR2 AGRN AHCYL2 AHSA1 AIF1 AIG1 AK3 AKAP1 AKAP8 AKAP8L AKIRIN1 ALDH2 ALDH6A1 ALG1 ALKAL2 ALOX5AP ALPK1 ALPL AMOTL2 AMPD2 AMZ2 ANGEL1 ANGPT2 ANGPTL1 ANGPTL4 ANGPTL5 ANKH ANKRD13A ANKRD13C ANKRD2 ANKS6 ANLN ANO2 ANP32A ANP32E ANPEP ANTXR1 ANTXR2 AOC3 AP1G2 AP3D1 AP3M2 APBB1IP APCDD1 APOD APOE AQP3 AQP4 AQP7 ARAF ARFGEF2 ARG1 ARHGAP11A ARHGAP20 ARHGAP25 ARHGAP29 ARHGAP30 ARHGAP35 ARHGEF28 ARHGEF5 ARL3 ARL4A ARL4C ARL4D ARNT2 ARPC1B ARPP21 ARRDC1 ARRDC2 ARRDC4 ARSG ART3 ASAH2B ASB11 ASCC3 ASL ASPA ASPM ASPN ASS1 ATF3 ATG2A ATG9A ATG9B ATOSB ATP11A ATP13A1 ATP13A2 ATP1B1 ATP5ME ATP6AP2 ATP6V1C2 ATP8B1 ATP8B3 ATP9B ATXN2 AURKC AZIN1 B4GALNT1 BARX2 BASP1 BATF2 BCAS1 BCAS3 BCAT2 BCKDK BCL3 BCL6 BCL7A BCL7C BEND6 BEND7 BGN BHLHE40 BHLHE41 BICC1 BIK BIRC5 BLTP2 BMPER BMPR2 BNIP2 BPNT1 BRAT1 BRD8 BRPF3 BSCL2 BTD BTG2 BUD13 C1D C1QTNF1 C1QTNF3 C1QTNF6 C1R C1S C2CD5 C5 C5AR1 C5AR2 C9 CA12 CA6 CAB39L CABIN1 CABP2 CACNA1H CACUL1 CACYBP CADPS CADPS2 CALM2 CAMK2G CAMSAP3 CAPN15 CAPN3 CAPN5 CAPS CAPSL CARD6 CASP4 CASTOR2 CAT CATSPERD CATSPERG CBX4 CCAR1 CCDC107 CCDC117 CCDC149 CCDC167 CCDC170 CCDC171 CCDC34 CCDC38 CCDC39 CCDC6 CCDC66 CCDC68 CCDC78 CCDC8 CCDC80 CCDC86 CCDC9 CCDC92 CCL23 CCL28 CCN1 CCN4 CCN5 CCND1 CCNL1 CCR5 CCR9 CD109 CD164L2 CD276 CD300E CD36 CD37 CD3E CD40LG CD47 CD53 CD68 CD93 CD99 CD99L2 CDC14B CDC20 CDCA2 CDCA7 CDCA7L CDH13 CDH4 CDK14 CDK16 CDK19 CDKAL1 CDKL5 CDKN1A CDO1 CEBPZ CEMIP2 CENPF CENPN CEP128 CEP250 CERS1 CERS4 CERT1 CETN2 CHAC1 CHD3 CHD7 CHEK2 CHI3L1 CHL1 CHP1 CHPT1 CHRM3 CHRNA2 CHRNE CHST15 CHST6 CILP CIMIP4 CIT CITED2 CLCA2 CLCA4 CLCN5 CLDN1 CLDN12 CLEC16A CLEC7A CLGN CLINT1 CLK1 CLN6 CLSTN1 CLU CMTM3 CNGA3 CNN1 CNNM2 CNOT1 CNPPD1 CNPY4 CNR2 CNTFR CNTNAP2 CNTRL COA7 COASY COBLL1 COCH COL12A1 COL13A1 COL1A1 COL27A1 COL4A1 COL4A2 COL8A1 COMMD9 COMP COP1 COQ10B CORO1A COTL1 CPA3 CPAMD8 CPPED1 CPT1A CPXM1 CPZ CRABP1 CRABP2 CRACDL CRADD CREG1 CREM CRISP2 CRLF1 CSAD CSF1 CSF3R CSN1S1 CSN2 CSN3 CSNK1G1 CSRNP1 CTDSP2 CTDSPL CTIF CTNNAL1 CTPS1 CTSH CTSK CTSS CTSZ CXADR CXCL1 CXCL10 CXCL11 CXCL16 CXCR2 CXCR4 CXCR6 CXXC5 CYBRD1 CYGB CYRIB CYSLTR1 CYTH4 CYTIP DACT1 DAP DAPK1 DBN1 DBP DBX2 DCAF6 DDAH1 DDAH2 DDIT3 DDN DDO DDT DDX28 DDX39A DDX39B DDX5 DDX52 DEF6 DEGS1 DEGS2 DENND2A DEPDC7 DHRS12 DHTKD1 DHX8 DIRAS3 DKK3 DKKL1 DLGAP5 DLL4 DLX3 DMXL2 DNAAF10 DNAH10 DNAI4 DNAJA1 DNAJA4 DNAJB1 DNAJB4 DNAJC1 DNAJC16 DNAJC2 DNAJC27 DNAJC6 DOCK10 DOK2 DOLK DOT1L DPAGT1 DPM3 DPP4 DPY19L4 DRAP1 DRD5 DSN1 DST DTNBP1 DUSP1 DUSP15 DUSP2 DUSP6 DVL3 DYM DYNC2LI1 DYRK1B DZIP1L EBAG9 ECH1 ECM1 ECT2 EDAR EDN1 EEF1D EEIG1 EFCAB5 EFEMP1 EFHD2 EFNA3 EFS EGLN3 EIF1AX EIF4A3 EIF4EBP2 EIF5B ELAPOR1 ELK4 ELN ELOB ELOVL7 EMB EMC8 EML6 EMP2 ENDOD1 ENHO ENO2 ENO3 ENO4 ENPP1 ENPP5 ENTPD3 ENTPD4 ENTPD5 ENTREP1 EOMES EPB41L1 EPB41L3 EPHX1 EPHX2 EPS15 EPS8L1 EPYC ERAP1 ERBB3 ERBB4 ERCC8 EREG ERI2 ERO1A ESF1 ESRP1 ESRRG ESYT1 ETF1 ETNK1 EVC2 EVI2A EVI2B EVPL EXOSC1 EXOSC5 EXOSC8 EXTL1 F12 F2RL1 F3 F5 FA2H FADS1 FAM114A1 FAM133B FAM135B FAM13A FAM13B FAM168A FAM20C FAM219B FAM89A FAP FASN FASTK FASTKD3 FAU FBLN2 FBXL3 FBXO42 FBXO6 FCAMR FCER1G FES FGF7 FGFR1 FGGY FGL1 FHIP1A FHIT FHL3 FHOD3 FILIP1L FKBP3 FKBP4 FKBP7 FKBPL FLRT2 FMNL1 FNDC1 FNDC3A FNDC4 FOS FOXA1 FOXP2 FOXRED1 FOXRED2 FRA10AC1 FRMD3 FRMPD2 FST FSTL3 FTSJ3 FUBP1 FUCA1 FYB1 FYRD1 GAA GAB1 GAB2 GABRA1 GABRB1 GABRP GADD45A GADD45B GADD45G GALNT15 GALNT6 GALR2 GAR1 GAS2L1 GAS6 GATM GBP6 GCGR GCK GCSH GDA GDF15 GEM GFRA1 GFRA2 GGCX GGT1 GGT6 GIMAP1 GIPC3 GK GMFG GMNN GNA12 GNA13 GORASP2 GPAT2 GPATCH4 GPC3 GPD1 GPHN GPM6A GPNMB GPR158 GPR160 GPR18 GPR39 GPRASP1 GPRC5A GPRC5B GRAMD2A GRAP GRB7 GRHL1 GRIP1 GRK3 GRM8 GRSF1 GRWD1 GSAP GSS GTF2IRD1 GTPBP4 GZF1 HACD3 HACE1 HACL1 HACL2 HAS2 HAVCR1 HCK HCLS1 HDAC5 HDAC6 HDAC7 HDDC3 HEATR5A HECA HENMT1 HEPACAM2 HERPUD2 HES1 HEXA HGSNAT HHAT HHIPL2 HIRIP3 HIVEP1 HK3 HLF HMGB1 HMGB3 HMGCR HMGXB4 HMOX1 HNRNPA2B1 HNRNPA3 HNRNPH1 HNRNPH3 HNRNPLL HNRNPM HNRNPR HOMER1 HOXA4 HOXC4 HOXC6 HOXC8 HOXC9 HPN HPS3 HSD11B1 HSD11B2 HSD17B11 HSDL2 HSH2D HSP90AA1 HSPA6 HSPA8 HSPB6 HSPE1 HSPG2 HSPH1 HTATIP2 HTR2A HTRA3 HYAL4 HYPK IARS1 IARS2 ICA1 ID2 IDH1 IDNK IDO1 IER2 IER3 IFIT1 IFIT2 IFT56 IGDCC4 IGF2R IGFBP2 IGFBP3 IGFBP6 IGFBP7 IGIP IGSF6 IL10RA IL15 IL16 IL17B IL17RE IL18BP IL1R1 IL20RA IL22RA1 IL34 IL6R IL7R IMP3 INF2 INHBB INKA2 INPP4B INPP5D INTS3 IQGAP1 IQGAP3 IQSEC2 IRAK2 IRAK4 IRF4 IRF8 IRF9 IRX1 IRX3 ITGAV ITGB3 ITGB3BP ITGB6 ITGBL1 ITIH5 ITPKB ITPR1 ITPR2 ITPRIP IVL IVNS1ABP JADE3 JCHAIN JMJD4 JMJD6 JUN JUNB KATNIP KCMF1 KCNA3 KCNIP1 KCNIP3 KCNK6 KCNMB4 KCNN4 KCTD1 KDM5C KDR KERA KIAA0319 KIAA0319L KIAA0825 KIAA1549 KIF11 KIF14 KIF17 KIF1B KIF1C KIF20A KIF27 KIF3C KIF4A KLC3 KLF10 KLF11 KLF4 KLHDC7A KLHL32 KLHL38 KLK12 KLK5 KLK6 KLRK1 KNG1 KRI1 KRT13 KRT15 KRT18 KRT78 L1CAM LACTB2 LALBA LAMA1 LAMA2 LAMA4 LAMB4 LAPTM4B LAPTM5 LARP1 LAT2 LCP2 LDHD LDLRAD1 LETMD1 LFNG LGALS3 LGALS8 LHFPL6 LIN7A LIPG LITAF LMTK2 LNPEP LOXL1 LOXL2 LPIN1 LPO LRATD2 LRBA LRCH2 LRFN1 LRP1 LRP2 LRPAP1 LRRC15 LRRC23 LRRC31 LRRC38 LRRC70 LRRC75A LRRC8C LRRC8D LRRC8E LRRCC1 LSM3 LSM6 LSR LST1 LTB4R LUC7L LUC7L3 LUM LY6E LY75 LYAR LYPD3 LYSET LYSMD2 LYVE1 LZTFL1 MACF1 MAGIX MAGOHB MAML3 MAMLD1 MAN2C1 MANEA MAP1B MAP2K4 MAP3K15 MAPK1 MAPK10 MAPK6 MARCKSL1 MARVELD3 MASP1 MAT1A MBNL3 MBOAT2 MBTPS2 MCCC2 MCF2L MCFD2 MCM6 MCM9 MCOLN1 MCOLN2 MCRIP1 MCTP2 MCUR1 MDGA2 MEFV MEGF9 MEIS1 MEIS2 MEIS3 MEP1B METRNL METTL24 MFAP1 MFAP5 MFHAS1 MFSD6 MGAT3 MGAT4B MGME1 MGST2 MIA3 MIB1 MICAL1 MICAL2 MID1 MIF4GD MILR1 MISP MITF MKI67 MLH1 MLPH MMGT1 MMP11 MMP14 MMP2 MMP20 MMP27 MMP7 MMUT MORN2 MPC2 MPHOSPH10 MPP2 MPV17 MPZ MRM2 MRPL20 MRPL23 MRPL39 MRPL42 MRPS26 MRPS5 MS4A8 MSH6 MST1R MSTN MSX1 MT-ATP6 MT-CO1 MT-CO3 MT-ND4L MTAP MTARC1 MTCL2 MTERF2 MTFR1 MTHFD2 MTMR3 MTPAP MTR MTSS2 MUC1 MUC16 MUC6 MUCL1 MUSTN1 MXD1 MXRA5 MXRA8 MYBL2 MYCL MYH2 MYH7B MYO1D MYO3A MYO5B MYO9A MYRFL NAA35 NAALADL2 NAB2 NANP NAPG NAT10 NAV3 NAXE NBAS NCAPH NCF1 NCF2 NCF4 NCK2 NCOA1 NCOA6 NCS1 NCSTN NDNF NDRG3 NDST2 NDUFAF4 NEB NEDD1 NEDD4 NEDD9 NEK6 NES NEURL1B NFAM1 NFASC NFE2 NFIX NFKBIZ NFS1 NGEF NHERF2 NHS NHSL3 NICN1 NID1 NIPAL2 NIT1 NKAIN2 NKG7 NKPD1 NLRC4 NMB NME4 NMI NMNAT2 NMRAL1 NMT2 NNT NOC4L NOD1 NOD2 NOL3 NOLC1 NOP56 NOTCH2 NOTCH3 NPC1 NPTXR NQO2 NR1D1 NR1I2 NR3C1 NR3C2 NR4A1 NR4A3 NR6A1 NRBP1 NRG2 NRIP2 NRL NSD2 NSMCE1 NSMCE4A NT5C3B NTAQ1 NTN1 NTRK2 NUCB1 NUDT12 NUDT16 NUDT4 NUMBL NUP188 NUP43 NUSAP1 NXPE2 NXPE3 NXPE4 NXPH3 NXT2 OAF OAS2 OGDH OGFOD3 OLFM3 OLR1 ORMDL3 OTOP1 P2RY11 P2RY2 P3H1 P4HA3 PABPC4L PACS1 PALM PALM3 PAPOLB PAPSS1 PAQR7 PARD3B PARP4 PARP8 PAX9 PC PCCB PCDH1 PCDH20 PCDHB4 PCK2 PCOLCE PCP4 PCP4L1 PCSK7 PDCD4 PDCD6IP PDE10A PDE2A PDE6A PDGFD PDHB PDIK1L PDPN PDRG1 PDXDC1 PDZRN3 PEBP4 PECR PEDS1 PEG10 PEX12 PFDN5 PFDN6 PFKFB4 PFKL PGAP1 PGM1 PGM5 PHAX PHF6 PHF7 PHTF1 PI16 PIEZO2 PIGO PIGR PIGV PIGY PIK3R6 PIM2 PIPOX PKP2 PLA2G12B PLA2G4B PLAA PLAGL1 PLAT PLAUR PLB1 PLCE1 PLD2 PLD5 PLEK PLEK2 PLEKHH1 PLEKHO1 PLIN4 PLLP PLOD2 PLSCR2 PLSCR4 PLXDC2 PLXNB1 PLXNB3 PLXNC1 PM20D2 PMPCA PMPCB PNISR PNN PNPLA3 PODN POFUT3 POGLUT3 POLB POLG POLR2D POLR3F POLR3GL POMT1 POMT2 PON2 PPAN PPARA PPARGC1B PPIF PPM1L PPP1R10 PPP1R15A PPP1R16B PPP1R18 PPP1R26 PPP1R3B PPP1R3C PPP1R3F PPP1R9A PPP2R2B PPP2R3A PPP2R5A PRDX4 PRDX6 PRELP PRICKLE1 PRKCZ PRMT9 PROK1 PROM2 PROX1 PRPF3 PRPF39 PRR15L PRRX1 PRSS27 PRXL2A PSKH1 PSMA4 PSMC3IP PSMD11 PSME1 PSME2 PTAFR PTER PTGER2 PTGES3 PTGIS PTGS1 PTGS2 PTPDC1 PTPN13 PTPN4 PTPRC PTPRD PTPRF PTPRK PTPRR PTPRS PTPRU PTX3 PXDN PXN PYGB PYROXD1 QDPR QPCT QRICH2 QSOX1 QTRT2 RAB19 RAB25 RAB27B RAB31 RAB34 RAB38 RAB3A RAB3D RAB3GAP2 RAB3IP RAB8B RACGAP1 RAD1 RAI14 RALGAPA2 RAMP2 RANBP17 RAP1GAP RAP1GAP2 RAP1GDS1 RAPGEF2 RAPGEF5 RAPGEFL1 RARB RARRES1 RASAL3 RASEF RASGRP1 RASL12 RASSF10 RASSF5 RBKS RBM14 RBM19 RBM25 RBM28 RBM33 RBM7 RBMS1 RBMS2 RCAN1 RCCD1 RCSD1 RECQL5 REEP6 RELCH RELN RELT REM1 RENBP RETN RETREG1 RFK RGL3 RGMB RGS1 RGS10 RGS2 RGS5 RHBDF2 RHOQ RHOV RHPN2 RIMS4 RIN2 RIPOR2 RMND1 RNASE1 RNASE6 RND1 RNF103 RNF123 RNF125 RNF150 RNF169 RNF19B RNF222 RNF24 RNF26 ROBO2 ROR2 RORB RORC RPIA RPL17 RPL19 RPL22 RPL23A RPL24 RPL26 RPL27A RPL35A RPL36 RPL36A RPL37 RPL37A RPL4 RPL5 RPL7 RPL7L1 RPL9 RPP21 RPS12 RPS14 RPS17 RPS19 RPS21 RPS3 RPS3A RPS6KL1 RPS7 RPS9 RPUSD4 RRM2 RRN3 RRP15 RRP36 RRP9 RRS1 RSPH9 RTL5 RUNDC1 RUNDC3B RUNX2 RUSC2 RWDD3 RYR1 S100A1 S100A12 S100A13 S100A2 S100A8 S100A9 SAMD15 SAMSN1 SARDH SARNP SASH1 SATB1 SCAMP4 SCAMP5 SCARA3 SCARB1 SCGB2A2 SCML4 SCN2B SCN7A SCRN3 SDAD1 SDC2 SDC4 SDHA SDR16C5 SDS SDSL SEC22C SEL1L SELENBP1 SELL SEMA5B SEMA6D SERINC3 SERINC5 SERPINB13 SERPINB5 SERPINF1 SERPINF2 SERPINI1 SERTAD1 SERTAD3 SERTAD4 SESN1 SETD7 SEZ6 SFMBT1 SFPQ SFRP4 SFRP5 SFT2D2 SGCD SGK1 SGK2 SGK3 SGMS2 SGPP2 SGSM3 SH2D1A SH2D2A SH2D3A SH3BGRL2 SH3BP5L SH3KBP1 SH3PXD2B SH3RF2 SHC2 SHCBP1 SHMT2 SHQ1 SIGLEC1 SIK1 SIK3 SKIC2 SLA SLC12A8 SLC15A3 SLC16A10 SLC16A11 SLC16A12 SLC16A3 SLC16A7 SLC17A5 SLC22A16 SLC23A2 SLC25A20 SLC25A3 SLC25A34 SLC25A47 SLC27A2 SLC27A4 SLC28A3 SLC2A3 SLC30A4 SLC31A2 SLC35A2 SLC35A4 SLC35D2 SLC35D3 SLC35H1 SLC36A1 SLC36A4 SLC37A1 SLC37A3 SLC37A4 SLC39A13 SLC44A4 SLC47A2 SLC48A1 SLC49A4 SLC4A10 SLC50A1 SLC51B SLC5A6 SLC6A20 SLC7A1 SLC7A5 SLC7A6 SLC7A8 SLC9A6 SLC9A8 SLFNL1 SLIT2 SLITRK6 SLX4IP SMAD7 SMAP1 SMO SMOC1 SMPD2 SNAPC5 SNCAIP SND1 SNED1 SNRNP27 SNRNP48 SNRPF SNX21 SOBP SOCS2 SOD3 SORL1 SP4 SPAG16 SPARC SPATS2 SPDEF SPEF2 SPHK2 SPHKAP SPIDR SPOCK1 SPPL2B SPRYD7 SPSB1 SPTA1 SPTBN2 SPTLC3 SRC SRCIN1 SRD5A1 SRGAP1 SRGN SRPK1 SRPRA SRSF10 SRSF11 SRSF5 SSB SSH3 SSTR2 ST14 ST3GAL4 ST6GALNAC2 ST6GALNAC6 STAR STARD13 STC1 STC2 STIMATE STK11IP STOM STON2 STRA8 STXBP4 STYXL1 SULF2 SULT1C4 SUOX SUSD1 SUSD2 SWAP70 SYK SYNE3 SYNGR2 SYP SYT13 SYT17 SYT7 SYTL4 TAC1 TACC1 TACR2 TAF1B TAGLN3 TAP1 TAPT1 TARBP1 TARDBP TBC1D16 TBC1D22A TBC1D2B TBC1D30 TBC1D4 TBC1D5 TBC1D7 TBC1D9B TBL1XR1 TBX3 TBXAS1 TCF24 TCF25 TCF7L1 TCOF1 TCP11L2 TEAD1 TEAD3 TECTB TEKT2 TENM4 TENT5A TES TEX12 TFAP2B TFF3 TGFBI THADA THBS2 THBS3 THBS4 TIA1 TIMD4 TIMM10B TIPE2 TIPIN TLCD1 TLL1 TLN2 TLR4 TLR5 TLR7 TM4SF1 TM6SF1 TM7SF2 TMC5 TMEFF1 TMEM126A TMEM131 TMEM132A TMEM139 TMEM171 TMEM184A TMEM201 TMEM205 TMEM220 TMEM243 TMEM25 TMEM252 TMEM45B TMEM53 TMEM63B TMEM71 TMEM79 TMEM87B TMEM94 TMOD4 TMPRSS11E TMTC2 TNC TNFAIP1 TNFRSF17 TNFRSF19 TNFSF10 TNFSF11 TNFSF13 TNFSF8 TNS2 TOB1 TOGARAM1 TOM1L1 TOMM7 TONSL TOP2A TOPORS TOX3 TP53INP2 TP63 TPGS1 TPPP2 TPRA1 TPST1 TPX2 TRAPPC10 TRAPPC3L TRAPPC6A TRAPPC6B TRARG1 TREM1 TREM2 TRIM24 TRIM28 TRIM66 TRPC4AP TRPM2 TRPM3 TRPM8 TSC1 TSPAN1 TSPAN17 TSPAN6 TSR2 TST TSTD1 TTC14 TTC23L TTI2 TTPAL TTR TTYH2 TUBA4A TUBG1 TUBGCP6 TWIST2 TYR TYROBP UBALD2 UBB UBC UBE3B UBN2 UBR1 UCKL1 UFM1 UHMK1 ULK1 UNC5D UNG UPF3B UPK2 USHBP1 USP30 USP54 UST VAC14 VAT1L VAV1 VCAM1 VEGFB VEPH1 VIPR1 VLDLR VMAC VNN1 VNN2 VPS35 VPS9D1 VSIG10 VSNL1 VWA5A WARS2 WAS WASF3 WASHC3 WASHC5 WDFY2 WDR11 WDR17 WDR26 WDR4 WDR54 WDR59 WDR7 WDR72 WDTC1 WFDC10A WIPF2 WIPI1 WLS WNT11 WNT2B WNT5A XAB2 XDH XG XK XPC XYLT1 YIPF5 YPEL2 YPEL4 ZACN ZAP70 ZBED11 ZBTB16 ZBTB20 ZBTB4 ZBTB9 ZCCHC17 ZDHHC14 ZDHHC2 ZDHHC23 ZDHHC9 ZFAND1 ZFHX4 ZFP2 ZFP36 ZFP36L1 ZFPM2 ZHX3 ZMAT3 ZMYND15 ZNF182 ZNF239 ZNF274 ZNF275 ZNF282 ZNF287 ZNF304 ZNF324B ZNF367 ZNF445 ZNF512 ZNF516 ZNF529 ZNF532 ZNF664 ZNF667 ZNF750 ZNF772 ZNF773 ZNF821 ZNF830 ZNF852 ZNF862 ZNHIT6 ZNRF3 ZRANB2 ZSCAN2

Column: 12864_2020_6968_MOESM7_ESM.xlsx-Suppl_7-Unnamed_4
Caption: COG database is shown in Fig. 2. More details are available in Supplementary Material **7**  Additional file 7. Tables summarizing the orthologous groups for each DE gene found in the main comparisons established (obtained via Blast2GO, Cluster of orthologs e-Value 1e-3)
Genes (101): ACKR1 ACP5 ACTG2 ADAMDEC1 ADAMTS5 ADGRF1 ADIPOQ AGR2 ALPL ANPEP ASB11 ASPN ASRGL1 ATF3 C5AR1 C7 CCDC80 CD37 CD68 CEMIP2 CNN1 CSRNP1 CTPS1 CTSK CTSS CXCR2 CXCR4 CYGB CYTIP DUSP1 DUSP6 EGLN3 ELOVL6 ENPP1 ERO1A F3 FAP FOS GABRB1 GK GPNMB GPR160 GSS HEPACAM2 HMOX1 HSD17B11 HSPA6 HSPB6 IGFBP6 LALBA LAPTM5 LGALS3 LIPG LPO LRRC8C MEDAG MFAP5 MMP14 MMP2 MMP7 MSR1 MXRA8 MYCL NGEF NKG7 NR4A1 OGN OLFML3 PI16 PLOD2 PRELP PTPRU RARRES1 REEP6 RELT RFX4 RGS1 RGS2 RGS4 RNASE1 S100A12 S100A13 SDS SELENBP1 SESN1 SGMS2 SLC31A2 SLC35D2 SLITRK6 SPTLC3 STC1 SVEP1 TM7SF2 TMEM53 TMOD4 TONSL TP53INP2 TRPM2 TSTD1 VNN2 ZFP36

Column: 12864_2020_6968_MOESM7_ESM.xlsx-Suppl_7-Unnamed_9
Genes (22): ACKR1 ADAMDEC1 ASB11 CD109 CD68 CPM CTPS1 ELOVL6 ENPP1 GABRB1 GPD1 GPNMB IL6R LIPG MT2A NR4A1 POSTN RGS4 RNASE1 SELP SLITRK6 SOSTDC1

Column: 12864_2020_6968_MOESM5_ESM.xlsx-Supplementary_table_5-Unnamed_1
Caption: preparation. In addition, 82 transcripts showed significant changes in gene expression abundance (Log2FC < -1.**5**)  Additional file 5. - List of differentially expressed genes between Majorera Restricted vs. Palmera Restricted. The Log2 Fold Change (Log2FC), Log2 of counts per million (Log2Counts), calculated P-value and FDR is shown. Raw reads for each gene in each sample are described: Majorera Restricted (ME1, ME2 and ME3) and Palmera Restricted (PE1, PE2 and PE3)
Genes (16): ACKR1 ADAMDEC1 ASB11 CD68 CPM CTPS1 ELOVL6 ENPP1 GPD1 GPNMB MT2A NR4A1 PEBP4 SELP SLITRK6 SOSTDC1

Column: 12864_2020_Article_6968.nxml--Sample
Caption: The sequencing of the **1**  Individual characterization of the constructed RNA-seq librariesMC1MC2MC3PC1PC2PC3ME1ME2ME3PE1PE2PE3
Genes (7): ERF ETV3 MC3R MC5R ME1 ME2 ME3

Column: 12864_2020_6968_MOESM11_ESM.xls-MControl_vs_PControl-Unnamed_1
Caption: in Supplementary Material 6, edgeR analysis outputs are available in supplementary material 9, 10, **11**  Additional file 11 – Output of the edgeR analysis for the Majorera Control and Palmera Control groups comparison. The Log2 Fold Change (Log2FC), Log2 of counts per million (Log2Counts), calculated P-value and FDR is shown. Raw reads for each gene in each sample are described: Majorera Control (MC1, MC2 and MC3) and Palmera Control (PC1, PC2 and PC3). NCBI gene and transcripts IDs are provided. Only genes with Log2FC > 0.5 or Log2FC < 0.5 are provided
Genes (574): AASS ABCA9 ABHD3 ACADM ACKR3 ACSBG1 ACTG2 ACTR6 ACVRL1 ACYP1 ADAMTS16 ADAMTSL4 ADGRF1 ADGRF5 ADGRG7 ADHFE1 ADIPOQ ADIRF ADM ADORA3 AHCYL2 AHSP AIF1 AIG1 ALDH2 ALG2 ALPK1 AMHR2 AMOTL1 ANKRD35 ANKRD44 ANKRD52 ANKS1B AOC1 APC2 ARFGEF3 ARHGAP27 ARHGAP35 ARHGEF12 ARHGEF3 ARID5A ARSK ASB11 ASPN ATF7 ATMIN ATP2B3 ATP8B1 B4GALNT1 BACH1 BACH2 BATF2 BATF3 BCAS1 BCL7A BCO2 BCOR BDKRB2 BGN BMP2K BOLA3 BPIFC BTD BTRC C1QC C1QTNF1 C2 C9 CA11 CA4 CACNA1H CADPS CALHM5 CAMSAP3 CASP4 CASZ1 CBX2 CCDC126 CCDC80 CCL24 CCL26 CCL8 CCN2 CD109 CD248 CD276 CD300LG CDCA7 CDCP1 CDH7 CDK12 CDK18 CDPF1 CEACAM19 CEACAM6 CELSR1 CERCAM CFL2 CFP CHD7 CHI3L1 CIB2 CIDEB CIDEC CIPC CIT CITED1 CLEC3B CLEC4G CLGN CNGA3 COL11A1 COL1A1 COL5A2 COL6A1 COL6A6 CPEB4 CPXM1 CPXM2 CRB3 CREG2 CRTAC1 CRYAB CSNK1G1 CTPS1 CTXN3 CYBRD1 DAPK1 DBN1 DCX DDC DDN DES DGAT2 DGKG DIO1 DMKN DOCK11 DOLK DPM3 DPP4 DPT DUOX1 DUSP26 DUSP6 DVL3 DYNC2LI1 EBF3 EBPL EIF4EBP2 ELAPOR1 ELK4 ELL2 ELMOD3 EMP3 EMX2 EPDR1 EPHX2 EPN3 ERBB3 ERN1 F13A1 FAM111B FAM135B FAM199X FAM3C FAM89A FAP FBLN2 FBN1 FBXO42 FCER1A FER1L6 FGF7 FGFR1 FGR FHDC1 FILIP1L FKBP10 FKBP3 FKBP7 FLACC1 FLYWCH2 FMOD FNDC1 FNIP2 FOXJ2 FOXP2 FOXP3 FRK FRMD3 FST FSTL1 GAB1 GABRB1 GALNT16 GALNT5 GASK1A GCA GCLC GFPT1 GFPT2 GFRA3 GINS2 GINS3 GK GLCCI1 GNA13 GPR156 GPRC5B GPX3 GRIA1 GSS GULP1 HAVCR1 HEATR5A HECTD4 HIVEP3 HJURP HKDC1 HMGXB4 HMMR HOMER2 HOPX HOXC10 HOXC4 HPSE HSD17B7 HSPA2 HSPB2 HSPB8 HTATIP2 HTRA1 HYAL1 IFI27L2 IFI44L IGF2BP2 IL10RA IL18BP IL24 IL6R INCA1 INO80D INPP4B IRS1 ISG15 ISLR ITPRIPL1 IZUMO4 JCHAIN JDP2 KCNIP1 KCNIP3 KCTD12 KGD4 KIAA0319 KIAA0825 KL KLHL32 KNSTRN KRT13 KRT24 KSR1 LAMB1 LARP4B LCOR LDAF1 LEP LGALS1 LGALSL LIPE LIPG LMTK2 LNX2 LPAR5 LRRC38 LRRC70 LRRC75A LRRC8A LRRC8C LTB4R LUM LY6E LYPD5 MAEL MAGI1 MAPK13 MARCHF3 MAU2 ME1 ME3 MED12 MED16 MEDAG MEIS3 MFAP5 MIB1 MILR1 MMP7 MOB3B MPZ MRAP2 MRC2 MST1R MTF1 MUC6 MX1 MXRA7 MXRA8 MYF6 MYO1B MYO9A MYRFL MZF1 N4BP1 N4BP2 NANOS3 NBL1 NCF4 NCOA2 NCOA6 NCOR2 NDNF NDRG1 NEB NECTIN1 NFASC NHLRC1 NHSL3 NME4 NNAT NPC2 NQO2 NR1I2 NR4A3 NR6A1 NRAP NTRK2 NUP188 NXPE2 NXT2 OAS1 OAS3 OIT3 OLR1 OSTM1 P3H4 PACS1 PALM3 PARD3B PAX9 PBK PCDH1 PCDHGB6 PCLAF PCOLCE PCOLCE2 PCP4 PDE6A PDE7B PDGFRL PDPK1 PECR PELI1 PFDN4 PGAP6 PHTF1 PIGR PIGY PIP4K2A PKIB PLAC9 PLEKHO1 PLGRKT PLP2 PLS1 PM20D1 PODN POGZ POLR2A POP5 POSTN PPP1R1B PPP1R37 PRDM11 PRDX6 PRG4 PRICKLE1 PRICKLE2 PRKAR2B PRLR PROCR PROK1 PROX1 PRRX1 PTCH2 PTGR2 PTPN4 PTPRK PTPRN PTPRQ PTPRT PTPRZ1 PXYLP1 QSER1 RAB32 RAB34 RAB40B RAI1 RAMP2 RAPH1 RARG RBM3 RBP2 RCAN1 RCCD1 RCN1 REC8 REEP6 RELT RFLNB RFWD3 RGS4 RHBDF2 RIMKLB RIMS4 RNASE1 RNF125 RNFT2 RORC RPL7 RPRD1B RPS6KC1 RREB1 RTL5 RWDD2A S100A10 S100A13 S100A4 SACK1D SARDH SCNN1A SDC3 SDHAF3 SDSL SEC14L3 SEMA6D SERPINB8 SERPINF1 SFRP5 SFT2D2 SFXN3 SGCD SGK3 SGPP2 SH3BGR SH3GL2 SH3RF2 SHANK2 SHMT2 SHROOM1 SIGLEC10 SLC12A4 SLC15A2 SLC16A12 SLC25A4 SLC30A3 SLC35F2 SLC35H1 SLC36A1 SLC38A3 SLC4A10 SLC5A3 SLC6A2 SLC6A4 SLC7A1 SLIRP SMTN SMYD3 SNN SNRNP27 SNTA1 SPHKAP SPRED1 SPRED2 SPSB1 SRD5A2 SREBF1 SRGAP1 SRPX2 SRRM5 ST6GALNAC3 ST8SIA6 STK11IP STON2 STYK1 SVEP1 SYNE3 SYT13 SYT7 TAB3 TAF1D TAF2 TBC1D16 TBXAS1 TENM4 TET2 TET3 TFCP2L1 TGFBI TGFBR3 TGM2 THBS3 THNSL2 THRSP THY1 TIMM9 TIMP1 TLE3 TLR4 TM4SF5 TMCC3 TMEM126A TMEM139 TMEM144 TMEM255A TMEM256 TMEM51 TMPRSS2 TMTC4 TPPP3 TRARG1 TRIM46 TRIM5 TRIM63 TRRAP TSC1 TSKU TSPAN2 TSPO TSPOAP1 TTLL7 TUBD1 TXK TXLNG TYR UBE2E2 UBN2 UHMK1 UROD USP6NL VANGL2 VASH2 VAV1 VIM VNN1 WIPF2 WNK4 WNT2 XAB2 XAF1 ZBTB20 ZBTB38 ZDHHC2 ZFPM1 ZMIZ1 ZNF185 ZNF2 ZNF211 ZNF280B ZNF341 ZNF345 ZNF664 ZNF8
